Paper: PMC10039609
Source: Rummagene, which extracts columns of genes from supplementary tables. Genes are given as human symbols even where the study used another organism, and not in the table's order.

Column: 12890_2023_2387_MOESM6_ESM.xls-no-smoking_FM-Table_S17_The_number_of_DEGs_between_female_and_male_non-smokers_with_LUAD_in_the_TCGA_cohort_Non-Asian
Caption: observed in LUAD smokers (73 vs. 337 genes) (Fig. 2c, Additional file 5: Table S1**6**)  Additional file 6: Table S17. The DEGs identified from the comparison between female and male non-smokers with LUAD in the TCGA cohort (Non-Asian)
Genes (494): ABCB4, ABCC2, ACADL, ACKR4, ADAMTS17, ADCY5, ADGRB1, ADGRF4, ADRA1B, AGER, AGRP, AJAP1, AK5, AKR1B10, AKR1B15, AKR1C1, AKR1C2, AKR1C3, ALK, ALKAL2, ALOX15, ANGPTL4, ANGPTL7, ANKRD24, ANKRD34C, ANKRD36C, ANPEP, ANXA10, AOC1, AP3B2, APOC4, AQP2, AQP6, AQP8, ARTN, ARX, ASTN1, ATP2B3, B3GNT8, B4GALNT2, BEGAIN, BIRC7, BMAL2, BMP6, BMPER, BPIFA1, BPIFA2, BTNL9, C16orf96, C1QL2, C1orf87, C5AR2, C6orf118, CACNA1F, CADPS, CALCR, CAMK2N2, CAMP, CAPN14, CAPSL, CARD14, CASR, CCDC141, CCDC177, CCDC180, CCDC60, CCKBR, CCR3, CD177, CD300LG, CDH12, CDH16, CDH23, CDHR4, CEBPA, CELF3, CEMIP, CES3, CFAP100, CFAP52, CFAP58, CFAP65, CFAP70, CFAP74, CFHR1, CGB7, CHAT, CHD5, CHML, CHRNA1, CHRNA3, CIROZ, CITED1, CKMT2, CLCNKB, CLDN18, CLDN2, CLUL1, CNGA4, CNMD, CNTFR, COL2A1, COLEC10, COLGALT2, CPNE4, CPNE7, CPS1, CREG2, CRIP3, CSAG1, CSMD1, CTNND2, CTSH, CYP17A1, CYP2F1, CYP4F3, CYP4Z1, CYS1, DDIT4L, DDO, DDX3Y, DHDH, DIO1, DLEC1, DLGAP1, DLGAP3, DLK1, DMBT1, DMRT1, DNAH12, DNAH9, DNAI1, DNAI2, DOC2A, DPEP1, DPP4, DQX1, DRC5, DRD5, DSC2, DSCAML1, DSEL, DSG2, DUOXA1, DUSP15, DUSP4, DYNLRB2, EBF3, EDN3, EFHC2, EIF1AY, EML6, ENHO, ENTREP2, ERBB4, ERFE, ERICH3, ERO1B, ESCO2, ESPNL, F2, FABP3, FABP4, FAM107A, FAM135B, FAM181A, FAM181B, FAM216B, FAM3B, FAM3D, FAM9B, FAM9C, FCN2, FCRL2, FGA, FGF18, FGL1, FILIP1, FLNC, FNDC5, FOXE1, FOXP2, FRMD1, FST, FSTL4, FURIN, FXYD1, FXYD2, FZD10, GABRB2, GABRG3, GABRP, GADL1, GALNT16, GARIN2, GAS2L2, GCLM, GGTLC2, GINS4, GIPR, GJA3, GLYATL2, GPA33, GPIHBP1, GPM6A, GPR15, GRIK3, GRIN2A, GRIN2D, GRK1, GRM4, GRM5, GSC, GULP1, H2AC11, H2AC25, HAL, HAND1, HCAR2, HCN1, HGD, HHATL, HHIP, HILPDA, HMGB3, HNF4A, HORMAD1, HS3ST5, HSD11B2, HSPA2, HTR4, HYDIN, HYKK, IGF2BP1, IL1R2, INHA, INSL4, ISX, ITGA2B, JPH3, KAZN, KCNJ1, KCNJ5, KCNK12, KCNK17, KCNMB4, KCNN1, KDM5D, KHDC1L, KHDRBS2, KIAA2012, KIRREL2, KLK6, KLK8, KRT17, KRT20, KRT23, KRT6A, KRT75, KYNU, LCT, LEFTY1, LGALS7, LGI3, LOC102724197, LRFN2, LRP1B, LRRC4, LRRC55, LRRC66, LRRC71, LRRC74B, LRRN1, LURAP1, LYPD3, MAFA, MAPK10, MCM10, MDGA1, MEGF11, MESP2, MFSD6L, MGAT3, MIOX, MISP, MRGPRE, MROH2A, MT3, MYBPC2, MYOC, MYOM2, NAMPT, NEB, NEIL3, NEURL1, NEURL3, NGB, NKX1-2, NLGN4Y, NNMT, NOTO, NOX5, NPTX1, NPY, NR0B1, NR1I2, NSG1, NTF4, NTRK2, NTS, NXF3, OLFM1, OLIG1, OPN3, OR7D2, OTOGL, OTOP2, PAK3, PAK5, PAX1, PAX7, PBK, PCDH19, PCDH8, PCDHB1, PCSK1, PDE1B, PDE1C, PDE3A, PDE4D, PEBP4, PENK, PGBDF, PHOX2B, PIGR, PIK3C2G, PIPOX, PITPNC1, PITX2, PIWIL1, PKLR, PLA2G3, PLA2G4A, PLA2G4F, PLAAT5, PLEKHG2, PNMA6A, PON1, POU6F2, PRIMA1, PRR29, PRRT2, PRRT4, PRSS1, PTCHD1, PTGFR, PTGR1, PTHLH, PTN, PTPRT, RADIL, RASGRF1, RDH10, REEP1, REG1A, REG4, RET, RETN, RFPL2, RIIAD1, RIMBP2, RIMBP3, RIMKLB, RIMS2, RNASE7, RNF103-CHMP3, RPS4Y1, RSPO1, RSPO3, RTBDN, S100P, SACK1A, SAGE1, SALL3, SAMD13, SAXO2, SCGB3A1, SCN11A, SCN1A, SCN3A, SCN4B, SCNN1B, SERPINA4, SERPIND1, SERTM1, SEZ6L, SFRP5, SH3GL3, SHISA3, SHISA6, SHISA9, SIM2, SLC13A2, SLC13A5, SLC16A14, SLC2A1, SLC30A2, SLC34A1, SLC38A3, SLC3A1, SLC4A3, SLC60A1, SLC6A17, SLC6A3, SLC7A2, SLC7A8, SMTNL2, SNAP91, SNCAIP, SORCS3, SOSTDC1, SOX1, SOX8, SP9, SPAG8, SPATS1, SPOCK3, SPP2, SPTBN4, SRXN1, SST, STAC2, STOML3, SUCNR1, SULT1C4, SULT2B1, SV2C, SYN2, SYP, SYT1, SYT15, SYT2, TBL1Y, TBR1, TBX15, TCEAL2, TEKT4, TESMIN, TF, TFAP2B, THSD7A, TM4SF4, TMEM100, TMEM132B, TMEM233, TMPRSS11D, TMSB4Y, TNMD, TRDN, TREM2, TRIM16, TRIM31, TRIM61, TRPM1, TRPM8, TSPEAR, TSPOAP1, TTC34, TTC39C, TTLL9, TUBAL3, TXNRD1, UCN3, UGT1A8, UNC13A, UNC13C, UNC5D, UPK1A, USH2A, USP9Y, UTS2, UTY, VSIG1, VSIG2, VWA3A, WDR38, WDR87, WFDC2, XIRP1, ZDHHC15, ZDHHC19, ZFY, ZNF486, ZSCAN31

Column: 12890_2023_2387_MOESM2_ESM.xls-All_FM-Table_S13_The_number_of_DEGs_between_all_female_and_male_LUADs_in_the_OncoSG_cohort_Asian
Caption: Asian LUADs, Non-Asian LUADs exhibited a larger number of DEGs between two genders (Fig. **2**)  Additional file 2: Table S13. The DEGs identified from the comparison between all female and male LUADs in the OncoSG cohort (Asian)
Genes (172): AADAC, AARD, ABCC2, ACE2, ADCY8, ADH4, ADH7, AICDA, AKR1B10, AKR1B15, AKR1C1, AKR1C2, ALB, ALK, AMH, ANKRD18B, APOH, ASCL1, ASZ1, BMX, C1QL2, C4BPA, CA1, CA2, CALB1, CALCA, CARD14, CASR, CBLN1, CBR3, CD1A, CD300LG, CDH20, CDHR2, CERS3, CHRM1, CHRNA9, CLDN2, CNGA3, CNIH2, CNTNAP2, COCH, COL25A1, COL2A1, CRHR2, CRLF1, CSAG1, CUX2, CYP3A7, CYP4F11, CYP4F3, DDC, DDX3Y, DLK1, DPP6, DSG3, EIF1AY, EREG, ETNPPL, F7, FAM133A, FGA, FGB, FGF10, FREM3, FRRS1L, GCLC, GCOM1, GNG4, GPM6A, GPR15, GPX2, GRIA1, GRIK3, GRIN2A, H1-5, H2AC20, HBG2, HEPHL1, HHIP, HLA-DQB2, HMGCS2, HSD17B2, HTR3A, IL33R, INHBE, KCNA4, KDM5D, KHDC1L, KIAA0319, KLK12, KLK13, KRT4, KRT5, KRT6A, LRRC36, LRRC3B, LRRIQ4, LY6D, LY6K, MUC2, MUC6, MUCL1, MYO3A, NEIL3, NKD1, NLGN4Y, NOTUM, NRIP3, NTRK2, OBP2A, ODAM, OLAH, ONECUT2, OTC, PAH, PCDH11Y, PCDH15, PCSK1, PI3, PRDM13, PSAPL1, PTHLH, QRFPR, RBFOX1, RBFOX3, RPS4Y1, RXRG, S100A1, S100A2, S100A7, S100P, SCG3, SERPINB3, SERTM1, SH2D5, SHISA3, SHOX2, SIX3, SLC10A2, SLC16A14, SLC17A3, SLC38A3, SLC47A2, SLC5A5, SLC6A4, SLC7A11, SLCO1B3, SNAP91, SOSTDC1, SOX15, SPESP1, SYNPO2L, SYT16, TAS1R1, TBL1Y, TEX15, TM4SF5, TMEM100, TMEM252, TMEM59L, TMSB4Y, TNR, UCHL1, UGT1A6, UNC13C, USP9Y, UTY, WIF1, WNT11, ZFY, ZNF560

Column: 12890_2023_2387_MOESM7_ESM.xls-smoking_FM-Table_S18_The_number_of_DEGs_between_female_and_male_smokers_with_LUAD_in_the_TCGA_cohort_Non-Asian
Caption: nonsmokers (339 vs. 152 genes), whereas the opposite results were observed in LUAD smokers (**7**)  Additional file 7: Table S18. The DEGs identified from the comparison between female and male smokers with LUAD in the TCGA cohort (Non-Asian)
Genes (357): A1CF, A2ML1, ABCC12, ABCC2, ABCG8, ADGRG7, ADH4, AGMO, AGXT, AKR1C4, ALDH3A1, ALX1, AMBP, AMER3, ANGPTL3, ANO3, ANXA10, APOA1, APOB, APOBEC1, APOF, ARL14, ASCL1, ASPG, ASTN1, ASZ1, B4GALNT2, BNC1, BPIFA1, BPIFA2, BPIFB4, BPIFB6, C6orf15, C8A, CA10, CA6, CACNA1I, CALB1, CALCA, CALML3, CALML5, CAMK2B, CASR, CCK, CCN6, CD177, CDH17, CDH18, CDH22, CDHR2, CDHR5, CDX2, CEACAM8, CELF3, CGA, CHGA, CHGB, CIDEC, CIMAP1A, CITED1, CLCA1, CLCA2, CLEC2L, CNMD, CNTNAP4, CNTNAP5, COL25A1, COL2A1, COX7B2, CPLX2, CPN1, CPS1, CREB3L3, CRHR2, CRYBA2, CTAG2, CTNND2, CYP2A6, CYP2C18, CYP2C9, CYP4F2, CYP4F3, DDC, DDX3Y, DDX53, DGKB, DGKK, DHRS2, DKK4, DLL3, EIF1AY, EMX1, EPHA5, EPHA7, EPS8L3, ETNPPL, F13B, F2, FADS6, FAM177B, FAM228A, FCER2, FER1L6, FGB, FGF21, FMR1NB, FOXG1, FST, FSTL5, G6PC1, GABRA3, GABRG2, GABRR3, GCM2, GIP, GJB4, GKN2, GLTPD2, GLYATL2, GP2, GPR15LG, GPRC6A, GSG1L, GSTA2, GUCA2B, H2BC14, H3C7, HAND1, HAO1, HCRT, HEPACAM2, HHATL, HMGCS2, HNF4A, HP, HRH3, HTR1B, HTR3B, HTR4, IFNK, IFNL4, IGF2BP1, IGFBP1, IGFL3, IHH, IL17A, IL36A, IL37, INSL6, INSM1, IRX4, ISL1, KCNC2, KCNH5, KCNH6, KCNJ18, KCNK10, KDM5D, KHDC1L, KLB, KLK12, KLK13, KLK14, KLK6, KNG1, KRT20, KRT23, LCN15, LHX9, LIN28A, LIN28B, LRRC38, LRRC52, LRRC55, LRRC66, LRRTM1, LRTM1, MAEL, MAGEA1, MAGEA10, MAGEA11, MAGEA3, MAGEA8, MAGEC1, MAGEC2, MDGA2, MEI4, MGAT4C, MRGPRE, MTMR7, MUC13, MUC17, MUC5AC, MUC6, MUCL1, MYBPC1, MYCN, MYO16, MYO18B, MYT1, NAA11, NEB, NEURL1, NEUROG3, NKAIN2, NKAIN3, NKX2-3, NKX2-5, NLGN4Y, NOTUM, NPAS3, NPBWR1, NPC1L1, NPPB, NPY, NR1H4, NR1I2, NTS, NWD2, OLFM4, ONECUT3, ORM2, PADI3, PAGE2, PAH, PAPOLB, PAPPA2, PAQR9, PASD1, PBOV1, PCDH11Y, PCDH8, PCSK1, PCSK2, PDCL2, PHGR1, PIK3C2G, PIRT, PIWIL1, PLA2G2F, PNMA5, PRAP1, PRB3, PRB4, PRDM7, PRH2, PRLHR, PRSS1, PRSS2, PRSS56, PSAPL1, PSG4, PTPRN, RAB3B, RAB3C, RBM20, RBM46, RDH12, REG1A, REG4, REP15, RET, RFX6, RNF113B, RNF186, RPS4Y1, RPS4Y2, RTL1, RXRG, S100A7, S100A7A, S100G, SACK1C, SAMD7, SCG2, SCG3, SCGN, SERPINA9, SEZ6, SHISA3, SLC10A2, SLC14A2, SLC15A1, SLC18A3, SLC2A2, SLC30A10, SLC38A3, SLC39A5, SLC6A3, SLC9A2, SLC9A4, SLCO1A2, SLCO1B1, SLITRK1, SMIM24, SMLR1, SORCS3, SOX1, SOX14, SPINK4, SPRR2A, SPRR2G, SPX, SST, SSX1, STRA8, SULT1B1, SVOP, SYT13, SYT4, TAAR1, TAGLN3, TBC1D3E, TBL1Y, TBR1, TBX18, TCERG1L, TECTB, TF, TFF2, TGM3, TKTL1, TM4SF20, TM4SF4, TM4SF5, TMEM229A, TMSB4Y, TNNC2, TPH2, TRIM31, TRIM72, TRIM9, TSPYL6, UGT1A1, UGT1A10, UGT1A3, UGT2A3, UGT2B15, UGT2B28, UGT2B4, UGT3A1, UNC13A, UPK1B, USH1C, USP9Y, UTY, VILL, VTN, WFDC12, WFDC5, WIF1, XAGE2, ZFP42, ZFY, ZMAT4, ZP2, ZPBP2

Column: 12890_2023_2387_MOESM3_ESM.xls-no_smoking_FM-Table_S14_The_number_of_DEGs_between_female_and_male_non-smokers_with_LUAD_in_the_OncoSG_cohort_Asian
Caption: sex-biased genes were observed between smokers and nonsmokers (Fig. 2b, Additional file 2: Table S1**3**)  Additional file 3: Table S14. The DEGs identified from the comparison between female and male non-smokers with LUAD in the OncoSG cohort (Asian)
Genes (102): ACKR4, AFF2, AMBP, ANGPT2, APLN, ASZ1, ATP6V0D2, BNC1, CA1, CALB2, CBLN1, CCDC178, CCL20, CD36, CD5L, CDH8, CHRM3, CMTM2, CPA4, CSF3, CXCL1, CXCL3, CYP3A7, DCC, DDX3Y, DHRS2, DLK1, DPP6, EDNRB, EIF1AY, ELAPOR2, F3, FCGR3B, FREM3, FRRS1L, GAD1, GCOM1, GDF6, GJB3, GPM6A, GPR27, GPX2, GREM2, HHIP, HHIPL2, HP, HTR3A, IL36G, IL6, INA, ITIH2, ITLN1, ITLN2, KDM5D, L1CAM, LAMA3, LRATD1, MEIOB, MGAT3, MSI1, MUC13, MUC5B, MUC6, MYEOV, NKD1, NLGN4Y, NOTUM, NRIP3, ODAM, OLFM4, OTOA, PCDHGB4, PCSK1N, PLA2G2A, PLCB4, PRR9, RBFOX1, REG1A, RPS4Y1, RSPO4, S100A12, S100P, SFRP1, SLC16A9, SLC47A2, SLC5A8, SLCO1B3, SMIM24, ST8SIA6, SYT4, TMSB4Y, UCHL1, UNC13C, UPK3A, USP9Y, UTY, VAT1L, WFIKKN1, WIF1, ZBED2, ZFY, ZNF560

Column: 12890_2023_2387_MOESM8_ESM.xls-Sheet1-Table_S19_The_number_of_DEGs_between_female_and_male_responders_to_ICB_in_the_GSE135222_dataset
Caption: male responders to ICB differed in very few genes in GSE135222 dataset (Additional file **8**)  Additional file 8: Table S19. The DEGs identified from the comparison between female and male responders to ICB in the GSE135222 dataset
Genes (6): GALNT13, PRSS50, SCGB3A2, SCTR, TAFA5, TYRP1

Column: 12890_2023_2387_MOESM5_ESM.xls-All_FM-Table_S16_The_number_of_DEGs_between_all_female_and_male_LUADs_in_the_TCGA_cohort_Non-Asian
Caption: file 2: Table S13, Additional file 3: Table S14, and Additional file 4: Table S1**5**  Additional file 5: Table S16. The DEGs identified from the comparison between all female and male LUADs in the TCGA cohort (Non-Asian)
Genes (371): A1CF, A2ML1, ABCC12, ABCC2, ABCG8, ADGRG7, ADH4, AGMO, AHSG, AKR1B10, AKR1C1, AKR1C4, ALDH3A1, ALX1, AMBP, AMER3, ANGPTL3, ANO3, ANXA10, ANXA13, APOA1, APOB, APOF, ARL14, ASCL1, ASPG, B4GALNT2, BANF2, BLID, BMP15, BPIFA1, BPIFA2, BPIFB4, BPIFB6, C6orf15, C8A, CA10, CA6, CABYR, CALB1, CALCA, CALML3, CALML5, CASR, CCK, CD177, CDH17, CDH18, CDHR2, CDHR5, CEACAM8, CELF3, CFHR4, CFHR5, CGA, CHGA, CHGB, CHRNA5, CIDEA, CIDEC, CILP, CIMAP1A, CITED1, CLCA1, CLCA2, CLEC2L, CNMD, CNTNAP4, COL25A1, COL2A1, CPLX2, CPN1, CPS1, CREB3L3, CRHR2, CRYBA2, CSAG1, CTAG2, CTNND2, CYP26A1, CYP2A6, CYP2C18, CYP4F2, CYP4F3, CYS1, DDC, DDX3Y, DDX53, DGKK, DIO1, DKK4, DLK1, DLL3, DSG1, DSG4, EIF1AY, ELANE, EPS8L3, ETNPPL, F2, FADS6, FCER2, FER1L6, FGA, FGB, FGF21, FGG, FMR1NB, FOXG1, FOXI2, FST, FSTL5, G6PC1, GABRA3, GABRG2, GABRR3, GCM2, GGTLC2, GIP, GKN2, GLP2R, GLTPD2, GLYATL2, GNAT1, GNRH2, GP2, GPR15LG, GPR26, GPRC6A, GSG1L, GSTA2, GUCA2B, H2BC14, H3C7, HAND1, HAO1, HCRT, HEPACAM2, HMGCS2, HNF4A, HOXC12, HOXD11, HP, HRG, HRH3, HS3ST4, HSD17B6, HTR1B, HTR3B, HTR4, IFNK, IGF2BP1, IGFBP1, IGFL3, IL17A, IL36A, IL37, INSL6, INSM1, IRX4, ISL1, KCNC2, KCNH5, KCNH6, KCNJ13, KCNJ18, KDM5D, KHDC1L, KLB, KLK12, KLK13, KLK14, KLK6, KRT20, KRT23, LCN15, LCT, LHX9, LIN28A, LIN28B, LRRC52, LRRC55, LRRC66, LRRTM1, LRTM1, LYPD4, MAEL, MAGEA1, MAGEA10, MAGEA11, MAGEA3, MAGEA8, MAGEC1, MCHR2, MDGA2, MEGF11, MGAT4C, MRGPRE, MSLN, MTMR7, MUC5AC, MUC6, MYBPC1, MYCN, MYEOV, MYO16, MYO18B, MYO1A, MYT1, NAA11, NBPF4, NBPF6, NDST4, NEB, NEURL1, NEUROD1, NKX2-3, NKX2-5, NLGN4Y, NOTUM, NPAS3, NPC1L1, NPPB, NPY, NR1H4, NR1I2, NTS, NWD2, OLFM4, OLIG1, ORM2, OTOGL, PADI3, PAGE2, PAH, PAPOLB, PAPPA2, PAQR9, PAX1, PBOV1, PCDH11Y, PCSK1, PCSK2, PDCL2, PHGR1, PIK3C2G, PKLR, PNMA5, POU3F3, PRAP1, PRB3, PRB4, PRDM7, PRLHR, PRODH2, PRSS56, PSAPL1, PSG4, PTPRN, RAB3B, RBM46, REG4, RET, RFX6, RNF113B, RNF186, RPS4Y1, RPS4Y2, RTL1, RXRG, S100A7, S100A7A, S100G, SAMD7, SCG2, SCG3, SCGB3A1, SCGN, SELENOV, SERPINA10, SERPINA9, SERPIND1, SEZ6, SHISA3, SIX6, SLC10A2, SLC14A2, SLC15A1, SLC18A3, SLC28A2, SLC30A10, SLC32A1, SLC39A5, SLC6A17, SLC6A3, SLC9A2, SLC9A4, SLCO1A2, SLCO1B1, SLITRK1, SMIM24, SMLR1, SORCS3, SOX1, SOX11, SOX14, SOX3, SOX8, SP9, SPANXB1, SPDYC, SPESP1, SPINK4, SPRR2A, SPRR2G, SPX, SST, SSX1, SSX5, STRA8, SUSD2, SVOP, SYT13, SYT4, TAAR1, TAGLN3, TBL1Y, TBR1, TBX18, TF, TFF1, TFF2, TGM3, TKTL1, TM4SF20, TM4SF5, TMEM229A, TMEM233, TMSB4Y, TPH2, TRIM31, TRIM40, TSPYL6, UBE2U, UGT1A1, UGT1A10, UGT1A3, UGT2A3, UGT2B28, UGT2B4, UGT3A1, UNC13C, UPK1B, USH1C, USP9Y, UTY, VAX1, VCX3A, VILL, VTN, WFDC12, WFDC5, WIF1, XAGE2, ZFP42, ZFR2, ZFY, ZIC3, ZMAT4, ZP2, ZPBP2

Column: 12890_2023_2387_MOESM4_ESM.xls-smoking_FM-Table_S15_The_number_of_DEGs_between_female_and_male_smokers_with_LUAD_in_the_OncoSG_cohort_Asian
Caption: smokers and nonsmokers (Fig. 2b, Additional file 2: Table S13, Additional file 3: Table S1**4**)  Additional file 4: Table S15. The DEGs identified from the comparison between female and male smokers with LUAD in the OncoSG cohort (Asian)
Genes (56): AGMAT, AKR1B10, AKR1C1, AKR1C2, ALB, ARNT2, C12orf56, CCDC192, CHRNA9, CLDN10, COL25A1, COL7A1, CPLX2, CYP24A1, CYP4F3, DDX3Y, DEFA3, DSG3, EIF1AY, EREG, FGB, FSIP2, GJB3, GNG4, GRID1, GRIK3, HHIPL2, HLA-DRB5, HNF4A, IGF2BP1, IL20RB, KDM5D, KLK8, KRT6A, KRT81, LTF, LY6D, LY6K, NLGN4Y, NMNAT2, PCSK1, PI3, REG4, RHOV, RPS4Y1, S100A2, SERPINB5, SLC30A2, SLC7A11, TBL1Y, TMEM130, TMSB4Y, UGT1A6, USP9Y, UTY, ZFY
